Paper: PMC3823931
Source: Rummagene, which extracts columns of genes from supplementary tables. Genes are given as human symbols even where the study used another organism, and not in the table's order.

Column: pone.0078823.s002.xlsx-Supp_TableC-Unnamed_3
Caption: We identified 31,141 somatic single base substitutions (Supp. Table A in **File S2**)  Supplemental Table A. Somatic point mutations in LUDLU-1. Supplemental Table B. Somatic insertions (ins), deletions (del) and substitutions (sub) in LUDLU-1 that range from 2–99 bp. Supplemental Table C. Somatic structural variations in LUDLU-1including deletions >99 bp. Supplemental Table D. Expression levels in RPKM (Reads Per Kilobase per Million reads mapped) for the top 10 genes per functional transcript class that showed the largest increase or decrease between normal and tumour in terms of fold change.(XLSX)  Click here for additional data file
Genes (40): ABHD17B, ACTN1, ASXL2, BBS9, CCSER1, CDC42BPA, CDH18, COP1, CSNK1G2, DPYD, DSTYK, ELAVL2, EPHA3, ERBB4, EYS, FHIT, FRMD8, HS3ST4, ITGA2, KRT75, LHFPL6, LRP1B, MACROD2, MAP2K5, METTL21A, NCKAP5, NELFB, NEO1, PAX5, POU2AF1, PRKG1, PSTPIP2, RICTOR, SERP2, SLC4A11, SPEF2, SPTB, TRAF3IP3, TXNRD1, UBE2R2
